Source: Rummagene, which extracts columns of genes from supplementary tables. Genes are given as human symbols even where the study used another organism, and not in the table's order.

Genes (14): CCL2, EFEMP1, FST, GDF5, HGF, HS3ST3A1, IGF1, KDR, KRT18, MSR1, SECTM1, SPINT2, STAT1, TFPI
Column: biomedicines-10-02440.nxml--Unnamed_0
Caption: PLCB4, BST1, STAT1, IGFBP2, and SERPINB2 (overlap of all four ellipses in Figure 15A, **Table 3**)  Summary of the DEGs of special interest in the different proteomics studies. Columns indicate if/how often the gene was mentioned in aging-related proteomics studies (according to Johnson et al., 2020), Tendency in gene regulation observed in the RNA-Seq data analysis by Mateos et al. (2018), the iTRAQ analyses of Mateos et al. (2018), in our study regarding aging, in our study regarding progeriaIGFBP2IGF1WNT16UCP2ACKR4CCL2KRT8KRT18ADAMTS15ACTN4P1

Genes (9): ACKR4, ADAMTS15, CCL2, IGF1, IGFBP2, KRT18, KRT8, UCP2, WNT16
Column: biomedicines-10-02440.nxml--Gene

Paper: PMC9599154
